Paper: PMC5470330
Gene lists read by software from the paper's tables and supplementary files (Rummagene). Names were converted to human gene symbols, whatever the organism studied; row order is not kept.

Column: mmc2.xlsx-6_pMGL_vs_pMac-ensembl_id
Caption: the set of genes significantly differentially expressed between these two populations (Figure S3 and **Table S3**)  Table S3. Transcriptomics Data and Differential Expression Results
Genes (1420): SCAPER DPP7 RPS15 SFXN1 IGSF3 ERP27 DBN1 ARL5B AUNIP UAP1L1 IL18BP ENDOV FAM219B CCNB2 ASF1B CH25H RRM2 RHPN2 PPFIBP1 PLEKHF2 MYEOV ADA2 ENPEP HASPIN DDIT3 VAV3 RPS6KA3 ANPEP CDCA8 ALDH3A2 PDLIM7 SIRT1 DOK2 TMEM132A GMPPB CSNK1D EFTUD2 RFC5 DONSON EEF1B2 ZNF175 FECH CENPS LDHA NUP37 MMACHC NUP93 ARID3A ACOT7 PPM1A FAM50B UTY SMARCD3 QPCT SLC27A3 LINS1 MT1H CD63 DNAH1 OSBPL1A GAL ANKRD6 MYOF LPXN NUSAP1 PHACTR2 TRAPPC14 HSPB8 SNX27 TCP11L1 KLK1 DPYD RPL32 HEBP1 CENPN CASP4 ADGRE5 SGF29 RACGAP1 TAGLN2 DGKI TRAP1 RUMY4 LSS GCAT E2F2 PRAC2 GTF2IRD2B KCNAB1 TRIP13 NDUFB9 ITGAV CSNK2A1 SLC4A7 SMIM15 SIGLEC11 SLC25A15 POLQ SLC27A1 RAD51B HRH1 PIEZO1 RPS26 SPATA7 SMDT1 DDIAS ZNF766 EEF2KMT HMGA1 NPIPB11 DNMT1 POLR3B GBGT1 PHYH MCM4 TMPO EPB41L5 CYTH3 TTLL12 FEZ2 DNAAF9 MCM3 LRCH4 HDLBP OLR1 IWS1 ACOX2 TPT1 SLC15A4 SIGLEC10 CYC1 USB1 TMUB2 CCNE1 SMC4 HSD17B14 GFOD1 C1S NAGLU ZCCHC24 AURKB MARCHF3 KIAA1191 CYTH1 UQCRC1 TRIQK CARHSP1 CEP55 ROR2 EXO1 NUP107 RPL8 FGD4 FMO5 UCK2 SGK1 CREBRF H4C3 LHFPL2 TNC MMAA PCOLCE2 EIF4E3 MT1M ASAP2 GYPC SARS2 NOP16 NES SAPCD2 ARMCX6 TAF1D CENPA SLC40A1 SLC8A1 CIPC WIPI2 CMTM4 CYB561 COQ3 MAD2L1 SELENOW DAPL1 RNF207 HMOX1 SAAL1 SNRPN IQCK SACK1D MAP3K20 SAT2 RPH3AL WDR26 MAPRE3 YPEL3 SERPINI1 DBP TLE1 SSUH2 SLC16A2 PPP2R1B RRP7A PLPP4 CSE1L CHCHD3 LIMCH1 ALDH1A2 TREX1 IGF2BP2 FEM1C CYB5R2 CHEK1 ABCA7 TNFRSF9 NECAB2 SERGEF SEC14L1 ALDH18A1 AKIP1 DIAPH3 PROX1 FAAP20 SLC35D2 ARRDC2 KPTN SLX9 ZDHHC19 HS3ST1 CDCA3 MTUS1 PMCH IL1A CD44 CHCHD4 STEAP3 MRPS33 WEE1 LYAR UPP1 MCM7 RFC4 DTNBP1 TEDC1 DHCR7 TIPIN MESP1 HSBP1L1 PGAM4 NCLN PLA2G2C WWC3 EVA1B THOP1 A2M TTPAL KIFC1 FKBP4 SRGAP3 KCTD7 CBX5 SGSM1 DLGAP5 GPRASP3 BAZ1A EPC2 SP3 PARPBP POC1A ACTN1 KRABD3 RNF144A HIVEP1 CPE CLCC1 IMP4 UGT1A10 DUSP22 UQCC1 KIF2C NAV2 CD40 PSMC3IP UNK CHMP2B STX7 ODC1 MBTPS2 CPVL MCM3AP WDR19 SCAMP5 HVCN1 GALNT11 MLXIPL ORAI3 NDUFV2 SLC20A1 PUS3 TFAP2A C12orf76 MINDY3 LRRC20 CHCHD6 CAMK1 GARRE1 RPL6 DEPDC1B SRPK2 NCF4 NRP1 MT1F PLBD2 CYTL1 TYMP HOPX DNAJB11 HPS4 RNF13 ADH5 NPIPB15 ADARB1 ZMYND19 SPRED1 S100A8 BYSL CHAC2 ZFP36L1 HAUS1 ATAD3A CDC45 DNASE2B DARS2 GGTA1 TPM3 METTL1 WDR54 INCENP FBXO22 PHLDB1 INA PINK1 CXCR4 GATAD1 SLC67A1 TRABD DOCK5 P2RX4 TUBB4B CAMK2G STAC2 TYMS RANBP1 BBS9 EPCAM INAVA WDHD1 SLC39A14 TMX2 ZNF181 CBX6 IL12RB1 TNFRSF11A MRTO4 JAG1 RNF130 SPRY1 CDCA5 BBS1 PATL1 CDCA4 SLC25A22 PUSL1 NEDD9 TIMP1 PKD2L1 PPP1R14B TMEM18 SHC3 ORMDL3 TRPM2 LMBRD2 DKK3 ARMCX1 MXD4 CDCA2 SEMA4D CABLES1 GPR141 CIROZ MPPE1 DENND10 CDK2 SMARCA1 MFSD2A F2RL3 PRKDC LRRD1 BCL11A RILPL1 ENPP2 CDC25A PDE9A C1orf54 RMI1 ACOT2 BTG3 DEF8 POP1 POP5 SCG5 ILF2 ZNF254 ACSS1 CELF6 CCDC32 ARSD CD300C ITM2C TMEM42 PTPN22 SNX20 RAB11FIP1 TPMT FOXM1 NPIPB8 GNPDA1 TTC8 PTDSS2 CAVIN1 CTSA IGF1 SGMS1 PPP1R21 ZNF250 HAGHL NLGN4X HSF4 ACTL6A CPSF3 NUP88 TTC39C NT5M SLC5A6 DTX1 HARS1 PSMD12 SLC9A9 PRMT5 WSB1 MT1G FNDC5 SPINK6 TGM2 GNA15 OCSTAMP CDKN1B RCOR3 HEMK2 ASPHD2 CAPS TDO2 HS3ST2 LPAR6 UGP2 TMEM94 VPS37D PKMYT1 ZNF443 SULT1C2 ASPHD1 CKAP4 CREB5 ITGAM MRPL11 TRIM52 PCMTD1 SGIP1 MVP CTSO ATG4D ZWILCH TMEM45B RASL12 SNX5 BRI3BP NCOA1 CCDC134 CDC20 BUB1 MT1B QSOX1 HSPA8 SIRT2 NME1 MDFIC BARD1 RPL13 SLC35F2 ZYX TUBG1 UGGT2 PARD6B COL12A1 RGS10 TK1 POLD1 ANKRD22 MT2A MCM8 LRRC8B PAFAH1B2 BCCIP ZNF697 CENPS-CORT KCNJ5 ZNF277 JMJD7-PLA2G4B ENO1 NOXA1 MERTK FYRD1 BIRC5 POLD2 ARMC7 ADAM15 AGPAT3 KCTD2 ECE2 CCNG2 UBE2S C9orf57 CRYBG1 NPM2 ST6GALNAC5 CXCL5 YPEL5 FIBP F11R DHDH DPP4 PCNT CENPX CDCA7 HK1 ENTR1 C12orf57 B3GALT4 SLC1A3 TLCD1 CYBB QPRT TMEM80 PDE4D BLM INPP1 OIP5 DLL1 MROH7 CFAP410 FRZB MS4A4A C1orf162 DENND2D ANKLE1 IL7R ATP6V0D2 HNRNPAB TNNT1 FBXW4 SERPINF2 BOLA2 MAPKAPK3 TMCC1 RABEPK LPAR1 AK2 NAPB SMS CRLS1 PDGFB RTN4 VWA5A VWA8 ASTN2 RRM1 SNUPN GAS2L1 SGO2 RAP2B MYO1A TRAPPC6A TPRA1 TUFM GTF2A2 NUF2 CIP2A CEP68 TBC1D10B ATAD5 CYTH2 CPTP TLR4 RTN1 PNP MT1X RABEP1 SPC25 ZNF10 NFIC TMEM174 TIPARP PLXNA2 INPP4B CSPG4 NETO2 COXFA4L3 MEI1 MTURN ASGR1 MARCKSL1 ZC2HC1A DSE SRPRB CFD CEP43 LGALS12 CKAP2L PROK1 KLHL13 SNX14 RNF128 PDXDC1 RYR1 MFRP TCN2 NDRG2 FILIP1L VEZF1 ALKAL2 GDPGP1 ZNF566 SLC47A1 RAB3IP SMIM29 ATL1 HSD11B1L CPNE3 KDSR GINS2 PLD1 TMEM169 RARS1 P2RY8 ATP5ME TLR6 LMNB1 CATSPER1 DPH2 SLC25A11 GMPS APOBEC3B ESCO2 APOC2 ALKBH7 RBPMS2 POR YRDC HBP1 KIF20A SLC25A40 ZC3H12C ZNF704 HSD17B4 HIPK2 SELENON ZFAND1 SERPINA1 MTFR2 SLC18B1 LITAF EPN2 POTEG ZNF626 CDCP1 RRAGC FOXN3 ZNF564 PUS10 SCD BPHL DYNLT5 PKIA CHSY3 SERPINF1 WRAP53 MAP3K12 FBXO5 TRPM8 DPEP2 EZH2 EIF3B MRPS12 SPSB3 HJURP GBP2 ASIC1 OLFML2B TIAM1 CDH1 ZBED1 ASAH1 SLC12A9 PDCD4 MRPL42 TESK2 EPOR JAG2 CCM2 PARM1 FOLR2 PPIH TTC14 FCGR2B F3 BRIX1 MYH9 ANKRD33 CLCN6 BACE2 FUCA1 ATG16L2 RMI2 SELENOP UBE2C SKA3 ESPL1 ACSS2 SORBS3 MLPH BIRC7 SDF2L1 KRT18 TOMM40 STK40 RARRES1 PLK4 ZFP14 LAMP2 ANKRD35 SMCR8 AURKA BMS1 MAGED2 HMGCS1 WRAP73 DNAAF4 KIF11 NIBAN2 ZNF91 CLN3 EML3 AQP9 NOP2 INPP5E PSMA1 MIB2 DTNB BBS4 MT1A WDSUB1 TANGO2 CUTA ZHX2 PIK3R1 MMP7 GLYCTK RAB11FIP3 ZMYND15 IL1RAP KIF22 ITGA5 ANLN ABCC3 DENND4C USP10 ANKRD50 ZNF571 EPHB2 PAPSS2 ALYREF ADCY9 TUBA1C SLC22A4 AP4E1 STEAP1 LGALS3 HROB FAM89A MND1 MTHFD1 PRNP RPL34 ATXN7L3B SRSF5 TRMT2B KLHL7 PIK3IP1 ZBTB39 TTYH2 BNIP3L ZFP90 NT5DC1 RTN4IP1 ING4 EIF4G1 RGP1 CCNE2 GAPDH KCNN4 DUT PRR11 PRKCE RCN3 TPM2 TRNP1 MCAT PA2G4 CCNA2 ASMTL CYBRD1 PICALM ZFYVE26 ATAD2 FN1 SLC25A10 ATP6V1C1 APEX2 CDK1 DUSP6 RUVBL1 NPL LYPD1 CDKN2C NBPF3 GSDME FGL1 VEGFB SPIRE1 LMBRD1 SASS6 KRABD4 RAB9A RCVRN HS6ST1 ABCC5 TMEM177 SECISBP2L PNMA2 BORA PDHA1 CNPY4 NAA10 TACC3 MARCO HELLS SBNO2 CELSR2 SNRNP40 MAPK3 LPIN1 SLC16A5 MTFP1 DYRK4 ARAP3 CD1B THEM4 MYCN CCL7 LRRC39 CAST GPATCH4 PTPN7 M1AP FAM89B RRAGD NCAPG2 TRIOBP GAS6 NDC80 PTTG1 OR4K13 TREM1 MANSC4 CSF2RB STARD13 TMEM134 POLE4 BNC2 DECR2 PCYOX1 GHDC PGM2 WHAMM ABHD17A PLCG1 RFNG TBC1D20 TNFRSF10A BLVRB SLC16A3 NOMO1 CARD9 R3HDM2 SH3BGRL3 PCED1A LILRB2 MYO1B LBHD1 ELN SPATA18 FKBP1A KIF23 PPP1R26 RNASE2 TNFAIP2 ADPRM PTPN13 RPL29 UNC93B1 THAP10 ARL6IP1 CRBN NDUFAF8 TCEA2 XYLB NUP155 COBLL1 CD86 GINS3 PAQR7 NFX1 SS18L1 HIRIP3 DEXI POU4F1 MPHOSPH6 RNASEH2A UCN ZNF615 SLX4 SLC22A23 HECTD3 CD151 ADGRE2 DYNC2I2 RNASE1 ABCF2 VAT1 PTGR3 PLEKHA7 GNG7 ALOX5AP DVL2 PRMT2 SEPHS2 MCOLN1 TRIP6 POLE2 MYO9B CD1E KBTBD7 ALOX5 KIFC2 TTK GSDMB RPL36A DOK3 UBXN2A ZNF514 ATG12 IL6R PEBP1 SUV39H1 RPS24 CCDC34 ZBTB22 MXI1 NOLC1 TMEM86A PASK HSDL1 DEPDC7 GPSM2 TRAK1 CXADR VWA3B CISH CALCOCO1 ABHD12 OAF METTL9 SKA1 LTBP2 POLR3G TPP1 P3H2 HNRNPA1 IRAK3 DOCK10 WNT5A SHC4 DAB2 CYP27B1 C1QTNF6 FOS SETDB2 MCM10 GAPT FHL3 RSRP1 NT5DC2 CIART ARNT RAD54L ISOC2 NTAN1 ACP7 P2RX1 SNX24 NUPR1 RIOX2 GGA2 IRF8 CBX7 NCAPG CD200R1 MCM5 DCPH1 OR8G1 CDS2 DDX21 C1RL PROCR RNASEH2B SIN3B HK3 ACP3 SIMC1 ARG2 ALDH3B1 CCDC9B CTIF TBL2 PKM CD36 TRMT61A SWAP70 LTC4S C1orf122 MPDZ MTX1 NCOR2 SKA2 ALDH1B1 ARHGAP24 PELI1 MSMO1 ABTB1 IL21R TNFSF18 SYP MED28 ARMC9 NOMO3 PPAN-P2RY11 ATP1A1 SPIN4 GPR82 TP53I11 ABL1 CRIP1 BCAN SOCS2 TPI1 C1QBP TEDC2 CDC14B CTNNAL1 CHPT1 KIF17 ANGPTL2 UBE2T TSPAN10 CKLF-CMTM1 LRRC8C GINS4 PITHD1 ARHGAP25 TPRG1L H2AX CDT1 CEP164 ATP6V0A1 CCDC28A DCUN1D4 ADGRG5 CLDN15 LHPP MICAL1 GRAP DORIP1 NFATC1 TIMELESS NPIPB5 DHX37 MBP LY75 POPDC2 STX1A FAM20C SLCO3A1 ALG8 KCNJ12 INPP5F TMEM144 SNN MAZ CALHM5 SMCO4 ZNF746 SPRYD3 FHOD1 CYB5R1 ANXA1 ADSS2 TTLL3 PSMC3 RAB33B PGRMC2 LRP3 NENF TARDBP CLEC10A LIN9 BOK LILRB1 PEA15 IL1B S100A12 FANCI HMGB3 LRRC74A GART UBE3C BMERB1 B3GALNT2 GCDH PCBP2 RRP12 SGO1 SFT2D2 ZDHHC1 BAG1 CENPM CTDSP2 PLEKHA1 P2RX7 AGR2 GPRASP2 GNL3 HMMR DNAJC11 KNTC1 CENPK KLF11 MT1E LGMN MZF1 ALK IQGAP2 PAQR5 PCLAF RENBP APH1B STAC TM7SF2 LRRC37B CERS4 PTGS1 HEXD SKP1 CRTAP SMAD7 CLEC4A ZNF302 RAB38 EML4 TMEM52B WDR81 TSPAN4 OGA PPP1R3E KDM3A TFB2M CCNF ATOSB DDX17 MVK DCUN1D3 GAL3ST4 ALCAM TNNI2 ERCC1 CLEC1A PGAM1 SLC9A8 PYGL SPPL3 SRPX2 STARD7 NDC1 MAX TBL1X DKK2 ADHFE1 ZNF358 CD101 MELK HPS5 CTU2 PPP1R12B TMEM126B FAM111B SIDT1 BZW2 GRN DTL RASSF7 ARL4C GOT2 CD53 FDFT1 DNAL1 HS3ST3A1 ALPL TSPO CHAF1B SLC28A1 CLEC5A DHRS1 LYZ RGS14 RBM3 SIL1 VDR SNX29 ANKRD36C VPS41 FXYD6 AAMDC TWNK ABHD2 SFRP4 SLC12A5 EMG1 IDH3A FCGRT DNAJA3 DCTPP1 PYCR1 MACROD1 RRAGB EDNRB ITGA6 FRS3 PRIM1 LARS1 MYL5 CSAD CD83 SERF1B KIF14 EPB41L1 TCIRG1 IPO4 HSPD1 PIBF1 FAM13B PEX11G HSD17B7 CERT1 USP13 NOP53 CDKN2A BMF EXO5 RFC3 BTBD2 CASP8 KIF4A KLHDC2 PPA1 MAP3K1 INKA1 PALLD FTSJ1 INF2 HAUS8 SIGMAR1 SLC43A3 PAPSS1 MIMS2 SCPEP1 SMAD3 CCR2 PER3 NUP98 LGR4 NME2 ARPC5L TNFRSF10D RFWD3 IDNK SPART PPP1R1A LANCL1 BOLA1 STAT5A EPS15L1 GPNMB FBRSL1 LETMD1 RBL1 ASPH ENG RPS7 ZWINT WDR4 CHAF1A SGCG HPSE SWT1 ATR N4BP2L1 C3 FAM241A NMRK2 SLC25A12 CCDC174 TMEM268 EXTL2 EFHD2 KIF15 MDH2 LDLR SLC38A6 KLHDC8B MAMDC2 FAM133B ALDH1A1 EGFL7 CRY1 PLEK2 DPP3 NUDT22 TRAF5 B3GNT2 SYNJ2 MSI2 SSBP2 TNFRSF14 SLA FANCG LMNB2 TUBG2 ZNF616 SYNCRIP GALK1 ZGPAT INSIG1 KIFAP3 UBQLN4 FBXL2 SCML1 NT5DC3 SLC2A8 ZZZ3 LILRB4 USF2 MCM2 PLAUR ZFHX2 PUS1 TIMM21 YWHAE CMSS1 ARHGEF16 PHF19 CDK6 SC5D VCAM1 ZNF337 EIF4A2 TACSTD2 ST6GALNAC4 VNN2 BRCA1 APPL2 FAM234B RASL10A CEBPA SPINT1 FLNA TFCP2 MYCBP FGD5 NET1 POLA2 RASGRF1 MAPK8IP3

Column: mmc2.xlsx-6_pMGL_vs_pMac-symbol
Caption: the set of genes significantly differentially expressed between these two populations (Figure S3 and **Table S3**)  Table S3. Transcriptomics Data and Differential Expression Results
Genes (1475): CHCHD6 CCL23 CEP43 ARL5B CALCOCO1 PPFIBP1 PRMT5 SNRPN PLAUR FAM241A HBP1 SCAMP5 CHAC2 FAM234B MINDY3 SLC47A1 POLR3B ITGA5 CD44 HSD11B1L MVK BOK COL12A1 SNX29 RRP7A ITGA6 SAT2 RAD51B GINS3 RSRP1 ZNF615 LGMN SFRP4 HS6ST1 NEU1 ZFP36L1 ZNF514 ARMCX1 RARS1 ZNF697 THAP10 CARD9 FOLR2 NCAPG2 DPP7 FBRSL1 CBX5 NRP1 PHYH TNFRSF10A GCAT BARD1 PHACTR2 ACSS2 POR PNMA2 GAS6 GINS2 PKIA DCUN1D3 PCOLCE2 TMEM169 HIGD1A CD1E FAM13B NCAPG STARD7 EFHD2 SGIP1 PLEKHF2 ASS1 SRD5A2 GSDMB EPC2 AKAP6 SHC4 FIBP NOP16 QSOX1 ST13 TPI1 LY75 MMP7 CAVIN1 MBTPS2 IL21R KCNJ5 SCML1 DCPH1 GYPC PRKCE SLC8A1 NECAB2 VWA8 R3HDM2 FGD4 AAMDC MEI1 DUSP22 EEF1B2 KIF20A HSDL1 CLEC10A USF2 DNAL1 TRABD SAP25 CRBN YPEL3 SGO1 ZNG1A MAPK3 QPRT PARM1 NMRK2 GGA2 HSBP1L1 ABHD17A CTSA SPIN4 NCOA1 ZNF799 ADGRG5 SLC5A6 APOBEC3A PA2G4 TFB2M ABHD2 RAB33B MT1F MCM7 SMCR8 DLGAP5 RGP1 LHPP RNF128 SLC12A9 CYTH1 RPS7 UNK ZNF763 INPP1 POLD2 WDR81 RUMY1 ACP7 TDO2 ADH5 LRRC39 DNMT1 LST1 SLC15A4 AGPAT3 GINS4 DLL1 UQCRC1 CHEK1 PROCR MTX1 RPL36A IGSF3 ZNF84 LSS GBP2 RRAGD SIRT1 KLHDC2 TTPAL PGAM4 HMGB3 LGALS3 RTN1 CYBB RNASE2 N4BP2L1 MDFIC DPP4 DOK2 DGKI UGT1A1 NETO2 SLC27A3 ZWILCH RNF207 NPIPB7 DAPL1 MT1M NOMO3 SSBP2 CCNE1 TTC8 TRAP1 FEM1C SDF2L1 MYL5 GCDH PTMA IWS1 RRAGC CLDN15 SPRYD3 UTY CCDC28A RFNG GPNMB TIPARP HPS5 PALLD MAP3K12 ZNF766 EGFL7 PUS3 POLD1 EIF4A2 GPR82 OLR1 ALKBH7 TRIM52 EPN2 CIP2A PAQR5 PROX1 MRPL11 DEF8 PPA1 ZNF626 MARCKSL1 SRPX2 SGF29 ZBTB39 CIROZ GDPGP1 MCM3AP INSIG1 SLC20A1 UGP2 EPCAM TRPM8 MYO1A LYPD1 TTC14 ALCAM CPNE3 PER3 NT5DC3 RPL29 BOP1 TMEM167A FEZ2 SMARCD3 STEAP1 VDR MCM2 YRDC TRAPPC14 OR8G5 PYCR1 DENND10 TMX2 CMSS1 ABCC3 ZNF10 FBXO5 DEXI FHOD1 HSPD1 MRPL12 DHX37 B3GALNT2 SIGMAR1 CD28 PROK1 CCNF CYP27B1 PRNP ERP27 FAM89A SP3 ANLN RGS10 ASPH BBS4 TNFAIP2 FN1 SCPEP1 EPHB2 KLHL24 ACP3 HSF4 UAP1L1 IMP4 CLEC1A PELI1 LMBRD2 HARS1 DTNB CEP55 MYO9B CENPM TAGLN2 MTURN MPHOSPH6 RUVBL1 TLR4 RRS1 ENO1 HPS4 HMGCS1 SERPINF1 DPYD MAP3K20 E2F2 KIF2C CSE1L PAQR7 ZMYND15 SYNCRIP FOXM1 ADHFE1 RHPN2 CDKN1B SIMC1 UBE2S PPP1R3E IL1RAP FBXO22 SLC38A6 TMEM86A HK1 C12orf57 NFIC INF2 CDCA4 MELK FHL3 RGS14 DHCR7 ABCA7 H3C7 HS3ST1 NAV2 LTBP2 PIEZO1 ZNF254 SLC25A22 SNX20 CIART ASIC1 TSPAN4 SPRED1 METTL9 DARS2 ALDH3A2 ADARB1 TMCC1 PGM2 ALYREF SAPCD2 CYBRD1 LDLR CAPS HPSE ZMYND19 BLM ZNF358 RANBP1 HGH1 GPSM2 RELL1 MDH2 IGF2BP2 SEC14L1 NOMO1 TUBB3 CREBRF TACC3 RRAGB AGR2 ADA2 ATRIP UCN PPP2R1B PKD2L1 EPB41L1 LILRB1 STX7 ANPEP CYB5R2 MESP1 CYP51A1 TPMT IGF1 ANKRD6 CDC45 POTEE PINK1 CALHM5 CSNK1D TFCP2 ZZZ3 CDKN2C PLEKHA7 TARDBP FGL1 CD36 EFTUD2 FAAP20 GTF2A2 MCAT SRGAP3 MT1X SLC4A7 LIN9 LPAR1 RCN3 UPP1 NUP98 SNX14 ARHGAP25 LILRB2 ZNF704 KCNAB1 PDLIM7 MTFP1 CPSF3 HAUS8 GAS2L1 BRIX1 APEX2 SLC1A3 WEE1 ZC3H12C HEMK2 CELF6 SPON1 RPS24 BAG1 TRIP6 SPSB3 CIPC C2 DNAAF9 ZHX2 DYRK4 TAP2 RBL1 CLEC5A ITGAM SNRNP40 CERT1 F3 NUF2 ZNF616 TUBG1 NES CENPA EPOR BCL11A MCM10 SNX27 N4BP2L2 CLN3 POP1 IDNK PUS1 ZBTB22 WDR19 P2RY8 CDCA5 NAGLU MIB2 NEDD9 CCDC174 KLK1 RNASEH2B NDUFAF8 MARCO NPL CYTH3 ADSS2 MACROD1 EXO5 PRMT2 GTF2IRD2 ORAI3 CTIF ARL6IP1 HNRNPA1 FKBP4 KLHL13 NDUFA9 CTSO SMAD7 NUDT22 MAMDC2 CASP4 BOLA1 ATP6V0A1 PLD1 TCIRG1 PEA15 SFT2D2 MYEOV ZCCHC24 KIF22 DDX17 BRI3BP SEPHS2 CENPN UQCC1 TMEM177 PCMTD1 PIK3IP1 FAM219B BUB1 HPS1 LMBRD1 MYCN KIF15 TLCD1 PRR11 CCL7 AURKB CUTA ATAD5 CD59 BTG3 KNTC1 ARG2 RNF144A WDR54 FAM133B ADAM15 CDCA3 PLK4 GARRE1 CRLS1 DHRS1 KPTN SECISBP2L EIF4G1 LINS1 PICALM HRH1 INPP5E STEAP3 TMEM268 LITAF FANCG SIRT2 NCLN ARPC5L BBS1 HSD17B11 CXCR4 ZFP14 DKK3 PLPP4 FAM50B LRRC8C EDNRB ARMC7 SNN TLR1 C9orf57 DNAH1 SAAL1 PYGL TMEM18 SMDT1 NDRG2 INKA1 TPRA1 DAB2 ASTN2 SERGEF B3GALT4 HECTD3 MBP MT1A LIMCH1 STAC2 COBLL1 SPPL3 CCR2 ABCC5 THEM4 HMBS MAX FLNA SMIM29 SNUPN TPT1 GBGT1 TFAP2A TOMM40 OAF S100A8 SIGLEC11 PLXNA2 KCNN4 SYNJ2 WDSUB1 PARD6B FRS3 TYW3 NUP107 SLC43A3 DECR2 MARCHF3 SELENON ANKRD50 SLA CPVL CDC25A TEDC2 RASL10A ST6GALNAC4 NDC1 RPL6 DNAJA3 RCVRN TUBB DPP3 LANCL1 NDUFV2 HMGA1 RFC3 BIRC5 ALG8 ZNF571 RRM2 TUFM CTU2 SC5D SLC22A23 NME1 ITGAV HDLBP TMEM94 KRT18 PCNT MPPE1 TIPIN DBP OSBPL1A SLC39A14 PNP ARHGAP11B KIF4A ZFP90 LYZ ASF1B GATAD1 TYMS SIL1 MYO19 TREM1 GART ZNF564 HSD17B4 LILRB4 TUBG2 SGCG DORIP1 GAL UGGT2 PRIM1 NCOR2 TNFRSF14 CD151 HS3ST3A1 RAB9A RIOX2 C3 VPS37D C1orf122 WSB1 ARMCX5 NAA10 GLYCTK BLVRB KCNG1 TMEM52B STARD13 EML4 ARPC4 SLC2A8 FAM89B CTDSP2 LYAR MT1G SEMA4D PTPN13 DOK3 ENTR1 CD53 MS4A4A RAB3IP HROB PHF19 NME1-NME2 ORMDL3 DKK2 TBC1D20 CARHSP1 ENG DPH1 TRAF5 RRM1 MEMO1 ATG12 ATAD2 SKA1 PLBD2 POLE4 WRAP53 LMNB2 METTL1 TTYH2 PCLAF TPM3 CD83 ANKLE1 PKM SRPK2 MTUS1 FNDC5 GPATCH4 CCDC34 CASTOR1 ARHGEF35 ACSS1 CDCP1 NT5M POLA2 AQP9 RAP2B APH1B USB1 TMEM236 TBC1D10B LPIN1 NUPR1 CELSR2 KRABD4 TLE1 EEF2KMT RYR1 MAP3K1 ALKAL2 PAPSS1 DDIAS TBL1X HAUS1 BYSL IPO4 FBXW4 NT5DC1 PCNP ZNF566 GNA15 SLC25A12 SFXN1 TMUB2 MCOLN1 TRMT61A NCF4 H4C11 SLC18B1 DENND4C NUSAP1 DOCK5 CDC20 PDCD4 NIBAN2 TRPM2 COQ3 IL6R ZDHHC1 POLQ USP10 SRSF5 B3GNT2 PPP1R14B CDK6 SLC28A1 CSNK2A1 NT5DC2 KLHDC8B CEP164 GOT2 SLC25A11 THOP1 ZWINT SLC35F2 KDM3A CPE ING4 FBXL2 PPP1R1A DHFR MCM3 CPTP CYB561 EPS15L1 PSMB8 HVCN1 SCAPER H2AX HIPK2 PKMYT1 PATL1 SKA3 HK3 IL7R VPS41 RPL34 YWHAE TPM2 CXADR POC1A HSD17B14 NOXA1 GHDC ZYX CEBPA PIBF1 DIAPH3 F2RL3 STK40 CBX7 DTX1 AURKA INPP4B NBPF1 ALDH1B1 HMOX1 MTFR2 ST6GALNAC5 RPL13 GNG7 PLEK2 ACOX2 CD300C CBX6 TBL2 BORA DYNLL2 NDUFB9 MTHFD1 NOLC1 ADGRE2 CFAP410 STAT5A INPP5F GSDME CYTL1 TESK2 ALDH1A1 ABL1 UBE3C ARID3A BIRC7 EPB41L5 GFOD1 TPRG1L KIFC1 ARL4C C1QTNF6 DHRSX GALK1 RILPL1 DTL PCBP2 ILF2 SBNO2 CHAF1B TNNT1 RABEP1 SPINK6 TPM4 RPL8 NTAN1 PDXDC1 KIFAP3 STAC ANXA1 TRIQK HNRNPAB DPEP2 CEP68 RAB11FIP3 MFSD2A TRIP13 OLFML2B BMF CYB5R1 ENPP2 SLCO3A1 TNFRSF10D TNFSF18 DNAJB11 OCSTAMP SERPINF2 RPL10 ALOX5AP FANCI TRAPPC6A CENPU RFWD3 ZFAND1 SMS ASAH1 ZNF277 IL1B TNC MT2A RENBP UBE2T TP53I11 PCYOX1 CAPN3 SS18L1 ZNF181 MLPH PAPSS2 CDH1 LAMP2 MST1 PDE9A DDIT3 C1orf54 STX1A SETDB2 ATOSB PPP1R12B CHCHD3 MIMS2 SLC12A5 TRNP1 CKS1B BPTF MSMO1 SERPINI1 SLC25A40 EMG1 ZGPAT RAB38 TECR ACTN1 MMACHC CNPY4 CERS4 LRRC74A FAM111B DSE BZW2 NDC80 MRPS12 TIMP1 LGALS12 TIMELESS SMIM15 CYC1 PDPK1 ZNF91 CCM2 ATP6V0D2 CRIP1 SMARCA1 SLC16A3 PTDSS2 ZNF175 TYMP INCENP ADPRM UBQLN4 CMTM1 SLC9A9 LRRC8B HMGN2 POLE2 CXCL5 RTN4IP1 SNX24 FCGR2B FAM156B BAZ1A PRKDC KDSR NOP2 SPATA7 FOXN3 YPEL5 ARMC9 ARMCX6 ASAP2 MT1H MAPRE3 P2RY11 NET1 CD101 SLC27A1 MMAA CCDC32 GAPDH SMAD3 CCNG2 DDX21 FXYD6 IRAK3 HAGHL EML3 PLCG1 RBPMS2 SERPINA1 TCP1 HJURP LDHA GGTA1 WWC3 PUS10 SUV39H1 DYNC2I2 TCEA2 RASL12 MZF1 PHLDB1 MAPKAPK3 RNASEH2A CSAD SORBS3 LTC4S HSPB8 CAMK1 SGMS1 CD40 CENPK TUBB4B C1S HOPX ITM2C LPAR6 GALNT11 NOP53 HS3ST2 NLGN4X EVA1B FKBP1A CHMP2B CRTAP ARHGAP24 RCOR3 RASGRF1 IQCK CDK1 TRAK1 CCNA2 IDH3A GRN WDR4 JAG1 KCTD7 RASSF7 FUCA1 ECE2 SRPRB LHFPL2 CCNE2 TTC39C JAG2 VEGFB ANG DUT CLCC1 MICAL1 TPP1 VWA5A DVL2 MND1 CDS2 RPS26 SIDT1 NUS1 FEN1 KIF23 MLXIPL LRP3 FGD5 ZNF746 ATG4D BACE2 IRF8 SWT1 BCAN RAB11FIP1 ANKRD35 ARRDC2 VNN2 MYOF KIAA1191 NUP88 MAD2L1 ODC1 CATSPER1 KBTBD7 SMCO4 CFD ESPL1 ASPHD2 DONSON BBS9 IL12RB1 DOCK10 SIGLEC10 RFC5 NFATC1 DEPDC7 TCN2 NPEPL1 GMPPB HELLS EXTL2 MCM5 ALK WRAP73 FOS DBN1 PGRMC2 RBM3 PLEKHA1 SMC4 WDHD1 TSPO CDCA8 INAVA PTPN22 CYTH2 DNAJC11 MARCKS PGAM1 TMEM134 JMJD7-PLA2G4B ACTL6A NPIPB15 APPL2 FDFT1 CKAP2L MCM4 KCTD2 POP5 TTK TAF1D H4C3 SPIRE1 RARRES1 PMCH CCDC9B SWAP70 SLC67A1 SACK1D SKP1 DPH2 CISH MRTO4 POPDC2 S100A12 HIRIP3 PDHA1 DTNBP1 CTNNAL1 CDC14B HSPA1L CASP8 BMS1 MAGED2 RMI2 SLC16A2 GAL3ST4 NPM2 CDK2 MAZ VWA3B FYRD1 NFX1 CKAP4 A2M DEPDC1B CDCA7 LRRC37B TACSTD2 LRRC3 ARHGEF16 P2RX7 RPS27 SULT1C2 ESCO2 SOCS2 FTSJ1 C1RL CDCA2 QPCT GNPDA1 LETMD1 DCTPP1 ENPEP ABCF2 CHAF1A TMPO SELENOP UBE2C BPHL DENND2D TMEM45B FBXO17 CD1B CMTM4 FRZB C1orf162 CDT1 ZFYVE26 NUP155 ALDH1A2 ARSD AP4E1 IL1A PSMC3 CCL5 ZNF302 F11R ZNF337 SHC3 FECH TSPAN10 PARPBP MSI2 CDKN2A TMEM80 ABTB1 P2RX4 NAPB AKIP1 SASS6 ZDHHC19 PTGS1 KIF17 ACOT7 SPATA18 EXO1 DNASE2B LRRC20 PUSL1 CHCHD4 SPART CRY1 PLA2G2C CYCS COXFA4L3 ASPHD1 TANGO2 PSMD12 ATP1A1 LGR4 WHAMM GNL3 OGA SERF1B HEXD CSF2RB WDR26 ACOT2 ABHD12 NPIPB3 ZC2HC1A CHSY3 IQGAP2 PEX11G TRMT2B SGO2 RAD54L TTLL12 SGK1 RNASE1 SLC35D2 C1QBP SH3BGRL3 TRIOBP ANGPTL2 MC1R P3H2 GPRASP3 PEBP1 C12orf76 KCNJ12 ALOX5 VCAM1 PSMA1 MXD4 SPC25 ARHGAP27 TMEM126B PTGR3 CHPT1 LMNB1 SPRY1 RTN4 CORT BTBD2 PTPN7 MXI1 CCL15 CLEC4A ASMTL SNX5 CABLES1 PITHD1 PAFAH1B2 TM7SF2 PRAC2 OR4K13 ZFHX2 ISOC2 ATP6V1C1 TIMM21 FOXK1 CAMK2G PTTG1 SLC40A1 WNT5A KIFC2 TMEM42 TK1 PIK3R1 GPR141 OIP5 KRABD3 FAM20C TGM2 RABEPK ARAP3 CCDC134 SELENOW TNFRSF9 ADCY9 TMEM144 VAV3 GMPS RACGAP1 ZNF550 CH25H XYLB RNF130 CLCN6 MYO1B CAST ATR DCUN1D4 EZH2 M1AP HASPIN BNC2 TMEM132A PPP1R21 GRAP SCG5 MERTK ASGR1 MCM8 CSPG4 POU4F1 MED28 MVP EIF4E3 ATP5ME TUBA1C TNFRSF11A ALPL ATL1 ATAD3A INA HMMR PASK PDGFB LARS1 SLC22A4 RFC4 KLHL7 MYH9 SYP MAPK8IP3 ANKRD22 KIF14 CCPG1 RMI1 DYNLT5 P2RX1 PCED1A ALDH3B1 UCK2 WIPI2 CD63 PPP1R26 TIAM1 SLC16A5 KLF11 HIVEP1 TCP11L1 KIF11 ZNF250 C1QTNF5 CREB5 MT1E PDE4D LPXN ANKRD33 RPS6KA3 FILIP1L C2orf68 RPH3AL CCNB2 ATG16L2 TNNI2 ANAPC1 FCGRT RRP12 UNC93B1 SLX4 BNIP3L USP13 IL18BP ALDH18A1 POLR3G ATXN7L3B NUP37 CD200R1 DHDH RNF13 UBXN2A POTEM CD86 ERCC1 AK2 BOLA2B BCCIP MRPL42 DUSP6 PSME2 SLC9A8 HEBP1 VAT1 SPINT1 EIF3B TEDC1 SCD SORCS1 SKA2 PSMC3IP SLX9 SGSM1 EPOP ROR2 AUNIP PPIH TMEM174 VEZF1 BRCA1 RPS15 PPM1A NUP93 GAPT MPDZ ARNT BMERB1 SLC25A15
